Paper: PMC3785492
Gene lists read by software from the paper's tables and supplementary files (Rummagene). Names were converted to human gene symbols, whatever the organism studied; row order is not kept.

Column: pone.0070878.s001.docx-0-Unnamed_0; pone.0070878.s001.docx-0-Unnamed_1; pone.0070878.s001.docx-1-Supplemental_Table_S2_Primers_and_probes_sequences_and_annealing_temperatures_ToC_used_for_QMSP
Caption: Table S1 in **File S1**  Supporting Information contain Table S1 and Table S2. Table S1. Genes selected and their proposed function. Table S2. Primers and probes sequences and annealing temperatures (T°C) used for QMSP.(DOCX)  Click here for additional data file
Genes (12): APC, CCNA1, ESR1, FKBP4, GSTP1, HIC1, KIF1A, MGMT, PAK3, SSBP2, UCHL1, VGF
